Gene lists read by software from the paper's tables and supplementary files (Rummagene). Names were converted to human gene symbols, whatever the organism studied; row order is not kept.

Genes (62): KCNJ2, DYNLT1, HEXIM2, DCTD, KLHL12, CUTC, ACTG1, S100B, PCYT1A, HSBP1, NKAPD1, KCTD9, TIFA, ROPN1, SDCBP, HSF2BP, NTAQ1, CRYAA, HOMER3, S100A10, DDX39B, HOXA1, KRTAP1-3, GIPC1, LZTFL1, TDO2, KRTAP5-9, C1orf35, EIF4E, CDA, PYCR3, PCBD1, CDC37, SSNA1, PSMC6, MAPRE3, UBE2K, MEOX2, KCTD6, NAGK, HMBOX1, TRAF5, WASHC3, MEOX1, ACTB, CLK3, RALY, TSN, REEP6, CDC34, HMGB3, CRX, FADD, TRIM54, TRARG1, ARL6IP1, ZBTB8A, HNRNPC, FTL, TRIP13, SEPTIN3, HPRT1
Column: mmc2.xlsx-Suppl_table_7_HuRi_interactor-Interactor_A_Gene_Name
Caption: Supplementary data 2

Genes (114): NAGK, SET, SSNA1, CDC37, TIPE3, PNMA2, EIF5A2, DCTD, TMEM239, S100B, FADD, KLHL12, MRFAP1L1, SRSF3, REEP6, HOMEZ, GPATCH11, LZTFL1, MINDY3, PSMC6, ZCCHC17, CRX, TSN, LDOC1, HSBP1, DDX39B, HMGB3, UBB, MAPRE3, PYCR3, ZBTB8A, ROPN1, TRIP13, WASHC3, HOMER3, EIF5A, PLEKHA2, FTL, HOXA1, SREK1IP1, HPRT1, RUNDC3A, NADK, WASL, LSM6, EIF4EBP2, KRTAP1-3, OCM, CDA, CABP5, MAPK9, TRIM54, SEPTIN3, SDCBP, KCTD6, FAM9B, UBE2R2, HOXA7, CT45A10, DYNLT1, TNFAIP8, TDO2, HMBOX1, KCTD9, UBE2K, HNRNPC, CDKN2D, SSC5D, UBE2A, INO80E, SPANXN3, SCML1, OSTF1, CDC34, LGALS2, CLK3, ACTB, TIFA, HSF2BP, DSTN, CMTM5, ANP32B, CT45A3, KRTAP5-9, RPL22, MEOX1, C11orf68, CUTC, NTAQ1, KCNJ2, LDHB, PCYT1A, NKAPD1, PCBD1, S100Z, SRSF7, TRAF5, KHDRBS2, RP9, EIF1AD, EIF4EBP1, CDCP1, CRYAA, MEOX2, NAPB, DRAP1, CFL2, RNH1, TRARG1, C1orf35, ARL6IP1, HEXIM2, RALY, PNMA1
Column: mmc2.xlsx-Suppl_table_7_HuRi_interactor-Interactor_B_Gene_Name
Caption: Supplementary data 2

Genes (63): DYNLT1, CDC34, CRX, CLK3, MEOX2, HOMER3, MAPRE3, HMBOX1, FADD, NKAPD1, HSF2BP, UBE2K, ACTG1, SDCBP, KRTAP5-9, PCYT1A, HEXIM2, LZTFL1, TRIP13, TSN, MEOX1, REEP6, KLHL12, FTL, GIPC1, HPRT1, RALY, EIF4E, PSMC6, ACTB, KCNJ2, WASHC3, HNRNPC, DDX39B, CDA, DCTD, S100B, TRAF5, KCTD6, PCBD1, KCTD9, CDC37, TIFA, HOXA1, ROPN1, HSBP1, KRTAP1-3, NTAQ1, ARL6IP1, SEPTIN3, CUTC, HMGB3, NAGK, C1orf35, S100A10, CRYAA, TRARG1, ZBTB8A, LOC102724652, PYCR3, TRIM54, SSNA1, TDO2
Column: mmc2.xlsx-Suppl_table_7_HuRi_interactor-Interactor_A_Ensembl_ID
Caption: Supplementary data 2

Genes (114): OCM, RPL22, DCTD, SRSF3, MAPK9, MEOX1, CDC37, SET, S100Z, HNRNPC, CUTC, PCBD1, CRX, UBB, TMEM239, TDO2, LOC102724652, CDA, INO80E, RUNDC3A, WASHC3, PYCR3, PLEKHA2, ROPN1, SPANXN3, LZTFL1, UBE2A, S100B, PSMC6, FTL, MEOX2, HMBOX1, TRIM54, DSTN, C1orf35, ZBTB8A, LSM6, KLHL12, CDCP1, TIFA, RNH1, TIPE3, TRIP13, MAPRE3, NADK, UBE2K, TNFAIP8, SCML1, DRAP1, HSBP1, CLK3, CDC34, KHDRBS2, PNMA2, MRFAP1L1, TRAF5, ARL6IP1, NAGK, CT45A3, EIF5A, HOXA1, TRARG1, SREK1IP1, FAM9B, CDKN2D, ZCCHC17, NAPB, EIF1AD, HSF2BP, NKAPD1, MINDY3, LDHB, RP9, ACTB, SRSF7, HMGB3, GPATCH11, SEPTIN3, TSN, CMTM5, PNMA1, WASL, C11orf68, KRTAP1-3, KCTD9, SSC5D, ANP32B, HOXA7, REEP6, KCNJ2, FADD, HPRT1, HOMER3, CFL2, LGALS2, OSTF1, CT45A10, EIF4EBP1, KRTAP5-9, LDOC1, KCTD6, SDCBP, DDX39B, EIF5A2, NTAQ1, RALY, DYNLT1, HEXIM2, SSNA1, CABP5, UBE2R2, CRYAA, EIF4EBP2, PCYT1A
Column: mmc2.xlsx-Suppl_table_7_HuRi_interactor-Interactor_B_Ensembl_ID
Caption: Supplementary data 2

Paper: PMC10173176
